Gene lists read by software from the paper's tables and supplementary files (Rummagene). Names were converted to human gene symbols, whatever the organism studied; row order is not kept.

Genes (5): AFP, CD34, KRT19, KRT7, MKI67
Column: hep-08-28.nxml-Table_3-Parameters
Caption: 3A. IHC and special stain work-up varied between cases and are fully reported in **Table 3**  Immunohistochemical and special stain characteristicsReticulinGlypican-3CD34CK7CK19AFPHepPar-1MIB-1

Paper: PMC7907961
